Source: Rummagene, which extracts columns of genes from supplementary tables. Genes are given as human symbols even where the study used another organism, and not in the table's order.

Genes (175): ADAMDEC1, ADCY1, ADH1B, AGRN, AHRR, AIM2, ALDH1A1, ANXA3, APLN, APOL3, APOL4, ASB2, ATP10A, BATF2, BTNL9, C1QA, C1QB, C1QC, C2, CALHM6, CCL22, CCL5, CCR5, CCR8, CD38, CD52, CDCA7L, CEMIP, CFB, CFH, CHRDL1, CLDN11, CNTNAP1, CPED1, CRACDL, CRYBG2, CST3, CXCL12, CXCR6, DBH, DEPDC1, DGKD, DPF3, DPP4, DRAXIN, DTHD1, EOMES, EPSTI1, ESYT2, ETV1, FABP4, FCGR1A, FCGRT, FMO2, FRMD3, FYCO1, GAB3, GALM, GBP1, GBP2, GBP4, GBP5, GHR, GPR158, GYG1, GZMA, GZMH, GZMK, HBB, HK3, IDO1, IFI30, IFI44L, IFI6, IFIT3, IFNG, IGFBP5, IL12RB2, IL23R, IL26, INHBA, ITGAD, KCNE1, KCNQ3, KCTD12, KIF26B, KLHDC7B, KLRD1, KLRG1, LAP3, LEF1, LMO3, LRRC25, LRRK2, LVRN, MACC1, MAP4K1, MB21D2, MMP1, MMP11, MMP3, MNDA, MX1, MYBL1, NCF1, NKD1, NLGN4X, NLRP2, NMUR1, NOL4L, OAS1, OBSCN, OSR1, OTOGL, P2RX5, PCDH19, PDCD1, PGGHG, PGM2L1, PHEX, PI15, PLA2G2A, PLAAT3, PLAAT4, PLCH2, PLIN1, POTEF, PRAM1, PTPRO, PZP, RAB11FIP4, RARRES1, RCAN3, RDM1, RNF157, ROR2, RORC, RPS17, SARDH, SCIMP, SEC31B, SEMA5B, SERPINA1, SERPING1, SIGLEC1, SIGLEC11, SIT1, SLC6A12, SLC8A1, SLITRK4, SOD3, SPTA1, STAT1, TBC1D31, TBX5, TCN2, TDRD9, THBD, TIFA, TLR8, TNFAIP2, TNFSF13B, TNXB, TOX2, TPRG1, TTLL10, VIT, VSIG4, VWDE, WARS1, ZEB2, ZNF385B, ZNF683, ZNF814, ZNRF1
Column: 41467_2020_15572_MOESM3_ESM.xlsx-Sheet1-Supplementary_Data_1_Genes_differentially_expressed_between_Vδ1_and_Vδ2_lymphomas
Caption: analyzed the RNA-Seq data for six samples processed similarly and in one batch (3 Vδ**1**)  Supplementary Data 1

Paper: PMC7156460
